Paper: PMC7990766
Source: Rummagene, which extracts columns of genes from supplementary tables. Genes are given as human symbols even where the study used another organism, and not in the table's order.

Column: Table_1.XLSX-GSE102130_diff_significant-Table_1_differentially_expressed_genes_of_GSE102130
Caption: cells based on threshold of p-value <0.05 and absolute value of fold change >2 (**Supplementary Table 1**)  Click here for additional data file
Genes (1276): A2M ABAT ABCA2 ABCA8 ABHD12 ABI2 ABI3 ACBD6 ACER3 ACSL1 ACTB ACTG1 ACY3 ADA ADA2 ADAM10 ADAM28 ADAMTS4 ADAP2 ADGRG1 ADH5 ADORA3 ADSL AFMID AGT AIF1 ALAD ALKBH2 ALOX5 ALOX5AP AMD1 ANAPC11 ANAPC13 ANKS1B ANLN ANP32E ANTXR1 ANXA2 ANXA5 ANXA6 AOAH AP1B1 APBB1 APBB1IP APEX1 APLP1 APOBEC3C APOC1 APOC2 APOD APOE APP AQP4 ARC ARF4 ARHGDIB ARHGEF37 ARL2BP ARMCX1 ARPC1B ARPC3 ARRDC2 ASAH1 ASCL1 ASPA ASTN1 ATAT1 ATCAY ATF3 ATIC ATP1A2 ATP1B1 ATP1B2 ATP2B4 ATP5F1A ATP5F1B ATP5F1D ATP6V0B ATP6V0E1 ATP6V0E2 ATP6V1E1 ATP6V1G1 ATXN10 ATXN7L3B AXL B2M B3GALNT1 B3GNT5 B4GALT1 B4GALT3 BACE1 BCAN BCHE BCL2A1 BEX1 BEX2 BEX3 BHLHE41 BIN1 BIN2 BLNK BLVRA BMERB1 BOK BRINP3 BSCL2 BST2 BTBD17 BTF3 BTG3 BTK BZW2 C10orf90 C12orf57 C1QA C1QB C1QBP C1QC C2 C3 C3AR1 C5AR1 C8orf33 CA10 CA2 CALCRL CALM2 CAP1 CAPG CAPN3 CAPZA1 CAPZB CARNS1 CASP1 CBR1 CBS CBX3 CBX5 CCDC28B CCL2 CCL3 CCL3L1 CCL3L3 CCL4 CCL4L1 CCL4L2 CCNB1IP1 CCND1 CCND2 CCNE2 CCNH CCR1 CCT2 CCT3 CCT5 CCT6A CCT7 CCT8 CD14 CD164 CD24 CD300A CD320 CD33 CD37 CD4 CD47 CD53 CD58 CD68 CD69 CD74 CD81 CD83 CD84 CD86 CD9 CDC42EP2 CDC42EP4 CDH2 CDK1 CDK18 CDK2AP1 CDK4 CDKN1A CERCAM CERS2 CFAP20 CFAP36 CFL2 CH25H CHAD CHCHD2 CHGB CHIC2 CHL1 CHLSN CHN2 CHST9 CHTOP CIAPIN1 CKB CKS1B CKS2 CLDN11 CLDN12 CLDND1 CLEC5A CLEC7A CLIC1 CLNS1A CLU CMTM5 CMTM7 CNDP1 CNDP2 CNIH4 CNN3 CNP CNPY3 CNRIP1 CNTN1 CNTN2 CNTNAP4 COA4 COA6 COL11A1 COL4A1 COL4A5 COL9A1 COMMD3 COPZ1 COQ9 CORO1A COTL1 COX20 COX7C COXFA4 CPE CPM CPQ CPSF3 CPVL CPXM1 CRABP1 CREG1 CRIP2 CRISPLD1 CRMP1 CRYAB CRYL1 CSF1R CSF2RA CSF3R CSPG4 CSRP1 CSRP2 CST3 CSTF3 CTHRC1 CTNNA1 CTSA CTSB CTSC CTSD CTSH CTSK CTSL CTSS CX3CR1 CXCL16 CXCL8 CXCR4 CYBA CYBB CYFIP1 CYP27A1 CYRIB CYTH1 CYTH4 CYTL1 DAGLB DAZAP2 DBI DBN1 DBNDD2 DCAF13 DDAH1 DDIT3 DDOST DDX1 DGUOK DHCR24 DHRS3 DHRS7 DHRS9 DHX9 DIPK1A DLG2 DLGAP1 DLL1 DLL3 DNAJC6 DNASE2 DNER DNPH1 DOCK4 DOCK8 DPP6 DPYSL2 DPYSL3 DPYSL5 DTD1 DUSP1 DUSP12 DUSP2 DYNC1I1 DYNC1I2 ECRG4 EDIL3 EDNRB EEF1A1 EEF1B2 EEF1G EEF2 EEIG1 EFHD1 EGFR EGR1 EGR3 EHD3 EIF1 EIF3C EIF3E EIF3F EIF3H EIF3I EIF3L EIF3M EIF4A1 EIF4EBP1 EIF5A EIF6 ELF1 ELL2 ELOVL1 EMC2 ENAH ENDOD1 ENG ENO1 ENPP2 ENPP4 ENPP6 EPB41L2 EPB41L3 EPHB1 ERGIC3 ERH ERMN ETS2 ETV1 EVI2A EVI2B EXOSC4 EZR FA2H FABP7 FADS2 FAM107B FAM13C FAM32A FAR1 FAXDC2 FBL FCER1G FCGR1A FCGR2A FCGR3A FCGRT FEZ1 FGD2 FGF1 FGF12 FGL2 FGR FH FHL1 FIBIN FIP1L1 FIS1 FKBP5 FLAD1 FMNL2 FMNL3 FN1 FNTA FNTB FOLH1 FOLR2 FPR1 FTH1 FTL FUBP1 FUT8 FXYD5 FXYD6 FYB1 G0S2 G3BP1 GABBR1 GAD1 GAP43 GART GATM GCA GFAP GFPT2 GGH GIMAP4 GJA1 GJB1 GLDN GLIPR1 GLRX GLTP GLUL GM2A GMFG GMNN GNA13 GNAI1 GNAS GNG12 GNG2 GNG3 GNG4 GNG7 GNL3 GNPAT GOLGA8A GOLM1 GPATCH4 GPC1 GPD1 GPHRA GPM6A GPM6B GPNMB GPR17 GPR183 GPR34 GPR37 GPR37L1 GPR62 GPRC5B GPSM2 GPX1 GRIA2 GRIA3 GRIA4 GRM3 GRN GSN GSTA4 H2AC25 H2AZ1 H2AZ2 H3-3A H3-3B H4C3 HAPLN2 HAVCR2 HBEGF HCK HCLS1 HEPN1 HERPUD1 HES6 HEY1 HHATL HHIP HLA-A HLA-B HLA-C HLA-DMA HLA-DMB HLA-DOA HLA-DPA1 HLA-DPB1 HLA-DQA1 HLA-DQB1 HLA-DRA HLA-DRB1 HLA-DRB5 HLA-E HMGB2 HMGN1 HMGN2 HMOX1 HMOX2 HNRNPA1 HNRNPA2B1 HNRNPC HNRNPDL HNRNPK HSBP1 HSD17B11 HSD17B4 HSP90AB1 HSPA2 HSPB8 HSPD1 HTRA1 ID1 ID2 ID3 IDH1 IER2 IER3 IER3IP1 IFI30 IFIT2 IFITM2 IFITM3 IFNGR1 IGFBPL1 IGSF6 IL10RA IL17RB IL18 IL1B ILF2 ILF3 IMPDH2 ING4 INPP5D IP6K2 IPCEF1 IRF8 ITGAM ITGAX ITGB1 ITGB2 ITM2A ITM2B ITM2C ITPA JAM3 JKAMP JOSD2 JPT1 JUN JUNB KANK1 KARS1 KCND2 KCNIP4 KCNK1 KDM5B KIFAP3 KLF6 KLHDC3 KLHL13 KLHL7 KLK6 KLRC2 KPNA2 LAIR1 LAMP2 LANCL1 LAPTM4B LAPTM5 LARP6 LAT2 LBR LCP1 LCP2 LDB3 LDHA LDHB LDLRAP1 LGALS1 LGALS3BP LGALS9 LGMN LHFPL3 LHPP LILRA2 LILRA4 LILRB4 LIMA1 LIMCH1 LIMS1 LIPA LITAF LMBRD1 LMF1 LNX1 LPAR1 LPAR5 LPAR6 LPCAT2 LPXN LRRC4C LRRN1 LRRN3 LSAMP LSM7 LSP1 LST1 LTC4S LUC7L3 LUZP2 LY86 LY96 LYZ MACROH2A2 MAD2L1 MAD2L2 MAG MAGED1 MAGED2 MAGEH1 MAL MAN2A1 MAN2B1 MAP2 MAP3K8 MAP6D1 MAP7 MAPK8IP1 MAPRE2 MARCKS MATR3 MBNL2 MBP MCM7 MDH2 MDK MEGF11 MERTK MEST METTL3 MFAP2 MFSD1 MGAT1 MGST1 MIS18BP1 MKNK1 MLC1 MLLT11 MMP16 MNDA MOB1A MOB3B MOBP MOG MORN2 MOSPD2 MPC1 MPP1 MPZL1 MRPL12 MRPL3 MRPS21 MRPS24 MRPS26 MRPS6 MS4A6A MS4A7 MSN MSR1 MSTN MTMR10 MTUS1 MVP MYL12A MYL6B MYLK MYO1F MYRF NACA NAE1 NAGA NAMPT NAV1 NAXE NCALD NCAN NCBP2 NCF1 NCF2 NCKAP1L NCOA7 NDRG1 NDRG4 NDUFA13 NDUFS5 NDUFS7 NECAB1 NEDD9 NFIA NFIB NFKBIA NFKBID NGRN NHP2 NIFK NINJ2 NIPAL3 NIPSNAP1 NIPSNAP3A NKAIN2 NKAIN4 NLGN4X NLRP3 NMB NME1 NME2 NME4 NME7 NNAT NOL11 NONO NOP16 NOP56 NOP58 NOVA1 NPC1 NPC2 NPDC1 NPL NPM1 NR4A1 NR4A2 NR4A3 NRCAM NREP NRXN1 NSG2 NT5DC2 NTRK2 NTRK3 NUCLEOLIN NUDT10 NUDT11 NUP35 NUSAP1 NXPH1 OAZ1 OCIAD2 ODC1 OLFML3 OLIG1 OLR1 OMG OPALIN OSBPL1A OSM OST4 OSTF1 P2RY12 P2RY13 PACS2 PADI2 PAFAH1B3 PAICS PALD1 PAM PAQR6 PAQR8 PARK7 PARVG PAX3 PBK PCDH11X PCDH15 PCDH9 PCDHGC3 PCDHGC4 PCLAF PCMTD2 PCP4 PCSK1N PDCD5 PDCD6 PDE1A PDE4DIP PDGFB PDGFRA PDIA6 PDK4 PDLIM5 PEBP1 PENK PEX5L PFKM PFKP PFN2 PGM1 PHB2 PHLDA1 PHYHIPL PICALM PID1 PIGP PIGT PIK3IP1 PILRA PIMREG PIP4K2A PLAAT1 PLAAT3 PLAUR PLBD1 PLCB2 PLD4 PLEK PLEKHB1 PLEKHH1 PLEKHO2 PLIN2 PLIN3 PLK3 PLLP PLP1 PLPP1 PLPP2 PLPP3 PLS3 PLVAP PLXDC2 PMP2 PMP22 POLD2 POLD4 POLR2H PPM1G PPP1R14A PPP2R1A PPT1 PRAME PRDX2 PRDX6 PRELID1 PRKACB PRNP PROM1 PRR13 PRRG1 PRXL2A PSAP PSEN1 PSMA6 PSMB10 PSMB4 PSMD14 PSMD4 PSME1 PTAFR PTGDS PTN PTPN6 PTPRC PTPRS PTPRZ1 PXK PYCARD PYCR1 QDPR RAB20 RAB40B RAB4B RACK1 RAMP1 RAMP2 RAN RAP1A RAP1B RAP1GDS1 RAPGEF5 RARRES2 RARS1 RASGEF1B RASGRP3 RASSF2 RASSF4 RASSF5 RBBP7 RBM4 RBM8A RBMX RBP1 RBP7 RCAN2 RCN1 RCN2 REEP1 REEP3 REL RELL1 RFFL RFX4 RGCC RGMB RGR RGS1 RGS10 RGS19 RGS2 RGS5 RHBDF2 RHBDL2 RHEB RHOA RHOB RHOC RHOG RIDA RILPL2 RIN2 RNASE1 RNASE6 RNASET2 RNF13 RNF130 RNF182 RNF2 RNF220 RNH1 RO60 ROGDI RPAIN RPL10A RPL11 RPL12 RPL13 RPL13A RPL14 RPL15 RPL18 RPL18A RPL22 RPL23 RPL23A RPL24 RPL26 RPL27 RPL29 RPL3 RPL30 RPL31 RPL32 RPL34 RPL35 RPL35A RPL36 RPL36A RPL37 RPL37A RPL38 RPL39 RPL4 RPL41 RPL5 RPL6 RPL7 RPL7A RPL8 RPL9 RPLP0 RPLP1 RPLP2 RPS10 RPS11 RPS12 RPS13 RPS14 RPS15 RPS15A RPS16 RPS17 RPS18 RPS19 RPS2 RPS21 RPS23 RPS24 RPS25 RPS27 RPS27A RPS28 RPS3 RPS3A RPS4X RPS4Y1 RPS5 RPS6 RPS6KA1 RPS7 RPS8 RPS9 RPSA RRM2 RSL24D1 RTN1 RTN4 RUVBL1 RUVBL2 S100A11 S100A13 S100A16 S100A4 S100B S1PR1 S1PR5 SAMHD1 SAMSN1 SASH3 SAT1 SCAMP2 SCARB2 SCD SCFD2 SCG3 SCIN SCPEP1 SCRG1 SDC3 SEC11C SEC14L5 SEC61G SECISBP2L SELENOP SELENOW SELL SELPLG SEMA3B SEMA4D SERBP1 SERINC1 SERINC3 SERPINA1 SERPINB1 SERPINB9 SERPINE1 SERPINE2 SERPINF1 SERPINI1 SET SEZ6L SF3B6 SFRP2 SFT2D1 SFXN1 SGK1 SGK2 SGK3 SH3BGRL SH3BGRL3 SHMT2 SHTN1 SIGLEC10 SIGLEC14 SIGLEC8 SIGMAR1 SKA2 SKAP2 SLA SLAIN1 SLC11A1 SLC12A2 SLC1A1 SLC1A2 SLC24A2 SLC25A6 SLC29A1 SLC2A3 SLC2A5 SLC31A2 SLC35F1 SLC38A1 SLC44A1 SLC48A1 SLC5A11 SLC6A9 SLC7A7 SLCO1A2 SLCO2B1 SMOC1 SMYD3 SNAP23 SNAP25 SNRPB SNRPD1 SNRPD2 SNRPE SNRPF SNRPG SNU13 SORL1 SORT1 SOX2 SOX4 SOX6 SOX8 SP100 SPARCL1 SPOCK3 SPON1 SPP1 SPTLC2 SQSTM1 SRGAP2C SRGN SRI SRP9 SRSF5 SSR2 ST18 ST3GAL4 ST6GAL1 ST6GAL2 ST6GALNAC3 STMN2 STMN4 STOM STOML2 STRAP STXBP3 SUB1 SULF2 SULT1C4 SUMO1 SUMO2 SUSD3 SUSD4 SUSD5 SUSD6 SVIP SYK SYNDIG1 SYNGR2 SYPL1 TADA1 TAF7 TAGLN3 TALDO1 TASL TBCB TBXAS1 TCEAL2 TCEAL9 TCF12 TCIRG1 TECR TF TGOLN2 THBS1 THBS4 THEMIS2 THY1 TIMM17A TIMP3 TIMP4 TLR1 TLR2 TM4SF1 TM6SF1 TMBIM1 TMC6 TMCO1 TMEM106C TMEM119 TMEM125 TMEM144 TMEM156 TMEM178A TMEM35A TMEM59 TMEM59L TMEM63A TMEM9 TMEM97 TMEM98 TMOD1 TMSB15A TMSB4X TMT1A TNC TNFAIP3 TNFRSF1B TNFSF18 TNR TOMM20 TOMM5 TPD52 TPM2 TPP1 TPPP TREM1 TREM2 TRIB1 TRIB2 TRIM2 TRIM22 TRIM9 TSC22D1 TSC22D3 TSPAN12 TSPAN13 TSPAN15 TSPAN3 TSPAN6 TSPAN7 TTC3 TTLL7 TTYH1 TTYH2 TUBB TUBB2A TUBB2B TUBB3 TUBB4A TUBB4B TUFM TUT7 TXN2 TXNIP TYROBP UBA7 UBAP2L UBC UBE2C UBE2E3 UBE2T UCHL1 UCP2 UFC1 UGDH UGT8 UQCRH USP11 VAMP3 VAMP8 VCAN VIPR2 VMA21 VPS45 VPS72 VSIG4 VSIR VXN WASF2 WBP2 WDR54 WDR6 WLS WSB1 YAE1 YTHDF2 ZBTB20 ZDHHC9 ZEB1 ZFP36 ZFP36L1 ZFP36L2 ZNF195 ZNF22 ZNF32 ZNF331 ZNF488 ZNF536 ZNF883 ZWINT
